Gene lists read by software from the paper's tables and supplementary files (Rummagene). Names were converted to human gene symbols, whatever the organism studied; row order is not kept.

Genes (1892): ACAT1 IRF1 SF3B3 NDUFB1 EYA3 CDCA7L NKX2-2 CGNL1 MT-CYB ABRAXAS2 ZNF143 COPS9 DYNC1LI2 TADA1 STX2 BHLHE41 CHCHD1 NUDCD2 PLXNB2 POMP CCT2 FCHO2 COX6A1 SMIM7 CHAF1A MKLN1 ACSS1 MMP15 TVP23B SOX9 SNRPB2 CBX7 NSF MPHOSPH10 UBE2V1 REXO1 SNU13 CHIC2 TMEM131 CAD TPT1 NUDT21 SVBP ILF3 HNRNPK ESPN URI1 ING5 RAPGEF2 CITED4 APOA1 PMP22 SZRD1 DOHH PSMD14 OLFM1 TMT1A HTATSF1 GATAD1 CLSTN1 FBXO32 SWT1 RPS4X FBRSL1 IARS2 SF3A3 ZNF598 SPCS1 SLC22A5 TIMMDC1 MT-CO1 NAB1 TSSC4 BTNL2 DDX27 NRBF2 NTHL1 TMCO1 MEAK7 NOL12 ZDHHC6 PSMG1 PHAX MRPL38 IQGAP3 GGT1 TALDO1 HEG1 DAPK1 UQCC5 ABHD5 MRPL50 EIF3J DDI2 TIMM23B RASEF SLC38A6 SLC25A14 BZW2 DAP COMT MYL12A BTBD10 EDEM3 DNAJB4 IQSEC1 PPP6R3 NEXN OSBPL1A ABHD12 CALML4 LTBP1 SMOC2 CALM2 UCHL5 RBM38 RXYLT1 CTSV PSMC1 LSM12 NOL11 ITPA REPS1 EIF6 TPMT HMGN1 UNC13B WNK2 CUL5 IKBKB MT-CO2 NFKBIA PSAP COX4I1 PANK3 CPM ANXA1 TCF12 H4C9 H4C2 DOK4 FXR1 TUFT1 MYO7A BBIP1 SERPINI1 HES1 INVS MT3 FTH1 PCGF6 HECTD1 HEATR1 EPS8 NEBL NFKB1 MRPL42 MRPS25 PKD2 TSC22D3 BNIP1 USP1 PDE4D PRPF3 ARC SMC3 POLB KNOP1 BEND3 PDPK1 CUL3 RBMX2 MT-ND2 SH3BGRL MGST1 SNRPC MAP2 PHF3 ATP5F1E PTPN1 GNA11 SSU72 PNRC1 TRIP11 BMPR1A CCDC12 USP10 CACNA1B DDX55 MRPL41 SLC9A7 EP300 GNL3 RNF144A PWP1 RNF13 WDR26 SLAIN2 PITPNB ATOX1 MCMBP NXT2 CCDC127 TTBK2 DBI BTF3L4 SYS1 STX8 EMG1 RRP9 PWWP2B EIF5 RWDD1 AKAP8L TNNC2 MRPS9 CHMP1B SMNDC1 CCNG1 TMUB1 ATOH1 NMT2 CTR9 UPF1 NOP16 MGA FAM177A1 PPM1G ELOC ZFX VAMP2 PRELID3B CCNG2 MIER1 NAA50 LSM8 KLHDC2 SAFB2 WNK1 SYF2 NPHP3 SOX10 HPGDS HBEGF MAP7D1 SEC11C ATP6AP2 CEP350 CD47 MED19 CTPS1 COPG1 THRAP3 CHP1 JUN PPIG CXCL14 ARRDC1 ZC3H6 VDAC1 NANOS1 SNRNP27 RAB18 FADS2 SAR1A CMTM4 PITRM1 UCHL1 RNF111 B3GAT2 ARHGAP10 INO80D STUB1 PARD6B TAF1D DDX24 N4BP2 CHGA PTN SEMA3C GPX4 NDRG1 DOCK1 PGM1 ROPN1L PUM2 GSK3B PRELID1 TCF7L2 PARG PRKX CRABP1 OARD1 LOXHD1 FAM199X EPCAM TES LLGL2 ATP9B PTPN12 EHD4 ATP8B4 RNH1 BRD1 SELENOK NCKAP5 UCHL3 EVI5 WWC1 OGFR CRYBA4 OTOA CDC23 NAA60 SQSTM1 CDYL PHC2 ARIH1 PSMB1 ZBTB41 RGS20 TRAPPC10 DACH1 CLOCK GRHL1 COL15A1 NPM3 TESC SF3A2 WDR12 H3C10 ANKRD13C PALLD SFSWAP SHB MRPS6 RAB11A ZBTB34 CUTC TIMP3 MAPKAPK2 NDUFV2 CDC37L1 LGMN CDKN2AIP ESRP2 PTBP2 CCDC90B EHD2 PLEKHO1 TNFRSF6B THAP4 SBF2 UBE2W LYRM4 HHATL PDAP1 YTHDF3 UTP3 INHBA SDC2 ANKRD12 DDX18 PRPSAP1 MEX3B DENND4C SGTA TRA2B SUB1 TUSC3 STRADB THOC2 SUPT4H1 XRCC5 NEMF UTP23 LARP1 RPS7 FIP1L1 NOB1 SMDT1 UBB CDC42SE1 SPTAN1 CAPRIN2 NEK6 BRI3 BEGAIN VRK3 BRD2 CDO1 ADI1 POC1A RPL39 PIGY EXT1 HSPE1 UBR1 MTFP1 PUF60 EPB41L4B THAP5 GLUD1 PSMC5 DST SURF2 CD81 APP ZBTB20 UBTF TSPAN13 TCOF1 CHTOP S100A1 PRDX1 MRPL57 TTC7B ABHD13 CD99 JMJD1C AP5Z1 RPS19BP1 ASF1A AVPI1 RPS24 NFYB TAB3 CIAPIN1 ARPC5L ZNF207 PHF2 FBXL2 TRPS1 RPL19 HVCN1 SNRPE NME7 TRPM3 RPS28 ARPC4-TTLL3 TRIM36 FSCN2 NAMPT SLC27A4 APMAP RAB3GAP2 COL5A2 OXNAD1 GOSR1 SLC39A6 UBE2L3 HECA GNG5 TAF9 DNAJA1 OSBPL2 NUBP1 FGF14 CACNA1E LSM6 EIF2B1 PDIA4 NIP7 NUCKS1 SH3GLB1 USP12 VWA1 CCT5 EPC2 SPATA7 SDC4 TTC1 CCM2 NR2F2 ALDH1A3 ATAD3A AZIN1 HNRNPDL EEF1A2 CEP41 SLC16A3 SORL1 TAB2 CXCR4 DNAJC7 PTPRS MPZL2 EXOC5 CBX1 CYRIB MIEN1 ARID5B CCDC93 CD164L2 ARHGEF18 UBE2D3 C1QBP RET IMPDH2 PSMD7 SNX3 UQCR11 EPS15 SLC17A8 ALG2 METRNL NTMT1 HNRNPD FRG1 ING4 CHMP5 SLC5A3 PCDHGC3 GLO1 C1orf167 TNFAIP8 EEF1D DNPEP NTPCR LONP2 GSTA2 CAB39 NIFK ALYREF SDHAF2 DNAJA4 EPHA2 POLR2L SPTSSA IMP4 MRPL9 COA7 EIF2A LRRN4 TMEM79 RAB22A LYPLAL1 VCP EIF4A3 SRXN1 PDP1 DCBLD1 TMC2 ADM NAPRT RPL7L1 PBX1 BAK1 GCSH SGMS2 GIPC2 NRAS DDX1 MSRB3 ACP1 PAICS PWWP2A BLOC1S2 CNOT4 FOSL2 AGA LEMD3 ANAPC16 PELO KLF6 ATP5IF1 RRS1 CADM2 MTUS1 PUM3 ARFGAP3 NONO REPS2 PLAGL2 MRPL21 RRP12 IFITM3 CDC37 DNAJC2 SLC41A2 GTF2H2 NSUN2 MEF2A MRPS21 RPS6KA6 TIMP2 UBTD1 GRAMD1C FKBP1B CNOT2 UTP4 POLRMT PDCD6 TRAK1 DDX52 GMPPA CLK1 ZFAND6 BAG3 LLPH MFAP1 MTF1 CD44 TRIP12 MED7 PTPRZ1 GTF2B CALB1 PHLDA1 OTOG NOLC1 MT-ND1 KIAA1191 OTOGL MCOLN3 LYST UTP11 FAIM2 GJB6 CORO2B VPS25 KPNA1 BLCAP HEXD MRPL30 SNW1 FAM110C SETD2 MOB4 EZR RIMBP2 MDN1 XPA GLTP TP53TG5 RPL37A GCLM CAVIN2 MRPL55 PCNP ORMDL2 TRAPPC8 KATNBL1 RPS3 CAPN2 DSN1 WIPI2 TLK2 DSP POLR1F ABCA13 MKRN1 ARL13B EXOSC1 TCERG1 KCNJ5 MFAP3 SYT14 PLTP CCNT2 SNTA1 ZCRB1 GNAT2 MEX3A HIGD2A ATF4 PSME4 H3-3B NEDD1 TPP1 CMKLR2 SIRT6 SRSF7 BAZ1B ARF6 COPS2 PDGFD SURF6 CREBRF EXOSC8 ANKHD1 MAP2K3 PSMD12 IGFBP5 SLC35E4 GFM1 CREB5 TMEM87A HTRA1 TANK EIF2AK4 SMARCA5 MARCHF7 CREG2 BRD8 HNRNPM SDE2 DUSP5 COX8A RIOK2 RP9 COL1A1 NOC3L OPA1 PRSS23 MAST2 PLEKHM2 MICALL1 BRD7 GAR1 ABHD17C SULT4A1 MDK RPP25L RPL23 CHMP6 IGFBP7 HAS2 EPN2 TRIO TGIF1 MCUB CISD3 SKP2 COL8A2 ABCA5 S100A6 EIF4E2 ZNF704 PKNOX1 RBSN CNOT7 DNAJA2 BOC CACYBP RNF44 RCL1 GRIA2 ARL4C LCAT DEK IDE CYTL1 CCDC137 TOP1 PHRF1 TAPBP GFOD1 SEH1L GPC5 RPS12 NUDT4 HS3ST1 COL24A1 NOP2 GOLPH3 CREB3L2 FGFR1OP2 CDH1 PSMA7 AAAS SCAF8 ZDHHC20 ERP44 EXOSC9 SERINC2 CHCHD3 UBE2O RRP15 KRT23 GADD45A EYA4 PPP4R3A IPO5 SNTB1 TUBA4A FBLN7 PARP1 CRIPT DVL3 MIX23 CAPZB RLF MED28 STARD5 CCDC34 TRAFD1 LHFPL5 HELZ NOP58 NUP153 INHBB NAGA STMN1 KAT7 HSPB9 RBM26 NIPA2 PI4KB LRRC73 CDC34 SSBP1 TNS1 PSMD6 PPP1R2 SULF2 EEPD1 TMEM203 SEC61B FAM204A NABP1 USP15 KDM2B USP14 TRIM35 MRM3 FBXO9 CNIH1 PKM ZC3H11A CHGB FERMT2 NR4A3 DPM2 GAK CCSAP ARL3 MMEL1 MSN YPEL5 DNAJB9 PPRC1 BAALC FER MCTS1 WEE1 NUP58 PFDN4 PTPRQ ZDHHC21 ECHS1 ATP6V1E1 PPA1 FGD6 NDUFS7 NR2C2 ZBTB37 DUSP1 RSL24D1 CRLS1 GNL2 PPID RAD21 FZR1 TMEM209 CYFIP1 PPP1R15B RDH10 GNAI3 ACTB AGR2 RYBP MICAL1 ZNHIT6 NUP155 ARAP2 CCN2 UBA3 MPEG1 ADGRV1 RGP1 OC90 EXOSC2 GAPDH TMBIM1 RPS26 RPLP1 WDR3 TXN COX15 RAN PARK7 GUF1 ERN2 LINGO2 RBM6 RPS6KA3 PPP1R9B NUMA1 DBF4 NOP56 COL5A1 UBE2N MPHOSPH6 RGS3 UTRN POLR3H DCUN1D1 MGARP TBL3 ANK3 HP1BP3 RAB8A MYRIP NAA15 NUFIP1 CLK3 LSG1 DOP1A MICOS13 PLEKHH2 CTSC OCA2 DEDD TARDBP WDR43 FGD4 UPF3B CIRBP OTOL1 CTNNA1 RASSF9 DUSP10 GPATCH1 FN1 TNK2 LY6E CALD1 SSR3 CCNL2 RAB35 AGMAT JAG1 FMNL2 MT-ATP6 NFIB KIF21A SNCAIP YTHDF1 SUDS3 ABRAXAS1 RNASEH1 UBE2E2 SLC12A4 MRPS18A UGCG B4GALT5 SSRP1 RAB30 SQLE POF1B GJB2 U2AF1 PAK1 ZBTB38 RNF113A TMEM183A LMNB2 AEBP2 HSD17B12 ATXN7L1 CRISP2 ITGAV KCMF1 RNF217 VCPKMT SDHAF4 GNA13 CAMK2N1 SLC16A7 BSG KRIT1 NCBP2 ARID4B DMD SELENOS EZH2 ESRRG SIK1 ATP2B2 CPSF3 CWC15 ASAP1 SNX2 RHOV HNRNPR CASC3 FARSA PHLPP1 NOL9 SAMHD1 ZBTB18 BRIX1 ALCAM GAS2L1 GLS AP2M1 SERBP1 CTSA MYO9B AARS1 ETF1 PGM3 PPP2R5D B4GALT7 OGA TNC GAS1 NDUFA5 ARF1 ARHGEF12 IRS4 MRPL33 MLF1 KCTD10 FPGT KANSL1L PTRH2 PAK1IP1 IPO7 AFDN BRICD5 RIT1 PCGF3 GCOM1 ALG14 HNRNPA1 PSME3 WLS TPRN NFU1 RPS3A ODC1 EIF3I TTC36 TWNK ITM2A RRAS2 TAOK3 ANXA8 SPTBN1 UFD1 COX7B TPD52 HMGN3 TIMM44 TRPC4AP MESP2 ADAR MRPL14 CYB5A RBM17 RBM45 EIF2B2 RPF1 MORC3 SRSF3 TAX1BP3 CCPG1 E2F6 VPS37B PUS1 AHNAK2 CCDC43 IBA57 ACAD9 ISOC1 SLC25A5 SCOC SMTNL2 SMARCB1 EPHB2 FBXO30 SBNO1 SNRPA1 MRPL17 PER3 PHF20L1 MAPK1IP1L APLP2 PLIN2 PTMS ZCCHC17 MRPS17 AIMP2 BCCIP RAF1 DHX29 PPM1D GRAMD4 FAHD1 PMM1 ARHGDIB FGFR2 SERPINF2 ROR1 VPS13D MOB2 TBC1D9 MTO1 PRPF38B STAM2 TGFBR1 PLPP3 TMEM41B IFT20 DNAJC25 TMA16 KIAA1958 CDKN1A PDE10A PCMTD1 DARS1 MT-ND4L RBMX SIVA1 ST14 VPS37C PPP3R1 DENR RIC1 PELI1 DCUN1D3 FERMT1 MMGT1 MRPL28 TTC4 USP16 EIF3H SLC7A14 AGK MXD1 METAP2 NSRP1 EIF4G1 SYNGR2 UTP15 EIF2B4 MTMR8 TECTB PHF5A COX7A2 AP3S2 INPP5E PGD FGFR1 BUB3 AKAP1 NRBP1 CNOT1 EIF4A2 MIER3 RNPS1 BACE2 ATPAF2 PEF1 YY2 COL1A2 NRARP AGR3 MEMO1 CROT REEP2 UBL7 OLA1 PARP12 SEC31A SLIRP RAB21 MRPS12 SLC48A1 LATS2 RNMT ERBIN CHMP4B OTOP1 CALM1 SRP9 VPS50 TMA7 CNEP1R1 TTF1 TMEM39A CA9 HIBADH YWHAH PHLDA2 UCK2 GID4 ELL2 SESN3 MT-CO3 ZFAND2A RABEPK PRDX4 ASPNAT YPEL4 PCP4 PDSS2 LYSMD4 BIN1 ANTXRL BTBD2 SLC44A3 SUV39H1 SNAPIN MRPL46 DBNDD2 BLMH VPS26B EIF1AY ZBTB17 SAT1 MIF TRMT61B KLF8 TFDP1 IPO11 DDX10 RNF34 MYSM1 RANBP9 ERO1A AAMP ARSJ SENP1 EWSR1 COXFA4 TLE5 LAMP1 TGDS NBEAL1 BAZ1A CNOT12 OSER1 GGNBP2 CCT8 PITPNA IST1 MIMS1 BMS1 TMEM167B SRP14 FBXO42 PAM16 CRY1 SRSF11 TPR GAS2 FRZB GNA12 RBM25 PRMT7 ATP5PB EIF3M DCTN6 LRPPRC DDIT4 RFC4 COX7C ELF1 UBE2I CENPX HBS1L PTGS2 RPS15 ADNP RHPN2 SLN CHD5 POLR2I TMED10 LAMTOR2 BNIP3 TMEM208 HEBP1 SAMD12 RPS6KB1 PUS7 TUBB6 SIPA1L2 MYO1F CALB2 URM1 SKIL FZD8 UPRT RPAP3 MRPS18C SNRPF CLN8 ZDHHC5 BMF COCH LSM14B SEPTIN7 SCAF11 TSPO MSRB1 S100Z CHCHD4 NUCLEOLIN IDNK PAK3 CCAR1 YBX3 PNO1 ZDHHC7 HERC4 CKB INPP5F FHOD1 PAXBP1 KLF5 EIF1B RPAIN CBLL1 RTN1 TEAD3 DCAF1 GNS UBE2J2 ILKAP APC TIMM10B ZNF839 RPS6 TFDP2 FBXO2 SLC4A4 JPT2 BAIAP2L1 C6orf58 SNAP91 ESF1 GTPBP4 LRPAP1 CIRSR MRPL12 CDC42EP4 TBP UBR2 GABRG1 SLU7 SNX9 GPBP1L1 GNPDA1 DCBLD2 FAF2 CLINT1 SORBS2 POLR3B PKN2 GOLGA2 DKC1 ZC3H7A AIMP1 PRRG1 ELL OCM STARD10 ANP32B WDR33 UBC COMMD2 MRPL54 MAPKAPK5 CYBA WTAP CFL2 PPP1R12A BORCS6 GOLGA4 CEMIP2 SNAP47 PLAA PLCD1 YAF2 STOX1 EIF2S2 DGCR6L RAB11B DYNC1I2 ABCC4 MAGOH GPN2 RRP1B SERTAD2 IDI1 SPRY1 TOB1 CPPED1 YTHDF2 RUNX1T1 ITPRIPL2 RSL1D1 MTDH PDE3A PRPF38A C2CD4A SCAF4 SRSF10 PCBP3 TOX3 SRSF5 HS3ST6 FAM133B SSB EYA1 TMEM255B DUSP8 DNER S100A10 ELAC2 NOL7 HAT1 DDX21 FKBP7 MRPS35 SLC4A7 FCF1 HOOK1 DEAF1 DOC2B NR1D2 TUBD1 OSBPL5 FGFBP1 PLS3 DOT1L LAMP2 MED13L PRDM4 PSMD9 RPF2 LIMCH1 GTF2H1 RAD17 SEC11A WASF2 MARCKS STK24 GADD45B MMP2 GTF3C6 GNG10 GOLM1 GRK4 ATP5PF BCL2L1 WNT5A STMP1 AURKAIP1 TAF15 CHSY1 VPS37A SPECC1L BET1 BCAS2 NKAP POLR2C GRPEL1 ARID4A SPOPL KLF11 DUS1L PGM2L1 KPNB1 SRSF2 MSL3 MAP4K3 CSTB GPN3 ZC3H15 WASHC2C RPA2 ETS2 UQCRC2 TBX1 RIOK3 PPP2CA USP5 ACYP1 NFRKB DRG2 PIGK AP4B1 VPS4B CFAP36 UBE2H IGSF9B ATP6V1G1 MED4 SRPRA DR1 PEAK1 OAT OTOF STK40 CDK9 ATP1A1 LUC7L SELENOH SLC52A3 CDK7 DUSP16 LURAP1L EIF2S1 NRBP2 UBE2G1 NAA25 EGLN3 PCSK2 MET CAMKK1 EIF4G3 KRAS ARPC2 GGT7 CYP24A1 VPS26A MKKS ZMYND19 MTA3 LOXL1 CCND1 SERF2 SIPA1L1 DUSP6 SRPK1 ALG5 RBM27 RTCA NIPA1 UTP20 SDC3 AGFG1 TRAF2 PTCD3 HAPSTR1 KIAA1143 SLC71A1 IFRD1 TXNDC17 ARCN1 EIF5A2 MAP1LC3B CD24 RAB8B ARF4 HSF2 RBM39 SF3B6 GAP43 CKS1B EIF2B3 COL9A2 PTPN13 KRT14 LRRC57 TBL1XR1 WDR1 SOX11 ITCH ACSF2 SGMS1 OTUD3 DOCK7 FLNB RNF126 RBFOX2 SF3B5 SCG3 CRACD SEC13 VILL AKIRIN2 SMYD2 GSN PDE1C EMC3 SOBP TMCO6 RPE GRIPAP1 RASGEF1B CENATAC UTP6 LSAMP DRG1 ERRFI1 RAB3GAP1 SUPV3L1 ATG13 POFUT1 ANKH TMCC1 ARHGAP12 SLC6A5 TIMM10 RANBP1 KIF1B JTB GRB7 CHM TRIM47 COPS3 TFG TMEM151B KCTD20 PTGES3L NPM1 PUM1 MAPK1 CIB2 NREP TUBA4B SMARCE1 RBM24 LRP2 NUP54 EDN2 ZBTB42 PLEK2 KRT18 ILK ATP6V1D MT-ND6 DCAF13 CEP20 SPCS3 BASP1 TRAPPC2 LAP3 ROMO1 EEF1E1 TSPAN3 FAM169A G0S2 RRAGA PODXL CDC5L CD82 PTPN11 NCOA1 UPK1B FCHSD2 CLN6 SRA1 SLC66A1 ARPC3 SERPINF1 CHERP CABP1 CACNA1D PPIL1 ZMPSTE24 RASSF3 NUTF2 FAM110B TTLL12 GMCL1 BDH2 WDR77 TKT MTSS1 LIMD1 RPIA MED10 PGAM5 UBXN4 POLR2F LRRC59 H4C4 USP40 LAMTOR5 LRRC20 KDM3A DGKZ MLC1 RBM19 DNAH9 PSMC6 RMND1 RPS10 RPL35 HSPA9 SPOCK1 LUC7L2 GADL1 KRT20 N4BP1 ASB8 CCDC59 CHMP4C CLTA NARS1 GOSR2 MTX2 AMOT BTF3 NDUFV3 LAMA2 ECI1 CSNK1D AHCTF1 PSMA6 SNRPD1 ECH1 PRNP LSP1 CUL4B CSRP2 RAP1A PARL NR1H3 COL11A1 GPATCH4 RPS15A GOLGA7 JAG2 NAA16 CCT6A TTC3 ZNF536 ADRM1 MTCL1 MFSD6 SDCBP CLCA2 MAFK RHOC NPEPPS CCN1 POLR1E VTN PIK3CB C1D LONRF3 APPBP2 EMC6 SSX2IP THOP1 PCIF1 TLNRD1 ARG2 ZFAND5 DNASE1 RPS20 S100A11 POLR1D TMEM229B DPP6 NELL1 TRNT1 ZFYVE21 TP53BP2 RAB2B IL1RAP MRPL35 FTSJ3 ARIH2 ATP5ME TMEM11 TMEM132B PRKACB MED27 RFC5 NUDT16L1 SEC22A BTG2 INTS6 PXN RBM15B ETV6 GID8 MIDEAS LONRF1 UBE2A ALG9 NFS1 GPI HPRT1 GALNT2 SREK1IP1 PHF10 TACC3 EPC1 IPO8 LETM1 RBM18 BUD23 KIAA1549 SET RER1 ATP5MC1 ETV3 MAP10 ARMC8 SPATS2L API5 KBTBD4 NPTXR PLEKHH3 MRPS34 PIM3 BZW1 CHRDL1 SPTY2D1 PSMA3 SOS2 ATP1B1 DIP2A MAK16 DKK3 ZMAT2 EMC2 TASP1 PA2G4 ESYT2 LRTOMT SLC25A24 EIF3D PIN1 MSH2 RSRC2 MATN4 UBE2Q2 CETN3 GPX3 ATXN2 SDHAF1 CNIH4 GEMIN6 ELFN1 UQCRQ UBFD1 LONP1 SRP19 TMEM248 DDIT3 TMEM115 ABHD17B CST3 NTN4 PANX1 NUBP2 NDUFA1 MYC ISM1 NMU C9orf85 CDC27 ZZZ3 BMAL1 SELENOT ARFIP2 MORC2 BNIP2 UTP18 NDUFB2 KDM2A MTCH2 MRPL23 MAFF MYBBP1A EIF3G REV3L NDUFAF1 RELL1 ATP2B1 EAPP GLB1 HSPD1 LGALS3 PSMD1 CUL1 SOCS6 KIAA0930 TNFRSF11A ASXL2 TXLNA CTBP1 USH1C LYAR ANGPTL1 TRAPPC6B POLR1C MDM4 STK39 TMEM185A CRY2
Column: mmc4.xlsx-4vs7-gene

Genes (341): TCF24 ENY2 TMT1A LOXL1 PHPT1 CSRP2 CBY1 COL1A1 ALKBH2 RGS2 LYSET MSC ADCYAP1 DNAJC22 TVP23A DPCD CENPS LYRM2 DMAC2L PMP2 SREK1IP1 S100A10 EPCAM RPL37A POLR1D AVP NES PHLDA2 POLR2H PTGDS DBI TSPAN18 SNRPE MRPL42 KRT18 TRAPPC2L C14orf180 CST3 CITED2 EDN2 COCH EMP1 C15orf61 NEXN CRABP1 DYNLT2B DYNLL1 OIP5 PTTG1IP CHMP1A HPGDS PEBP4 ST8SIA6 LY86 UBE2A ZBTB6 STMP1 PFN4 GPX1 PLTP PSMD10 TNFAIP6 RAB27A FKBP1B METRNL G0S2 HES5 RPS19BP1 GTSF1 FABP5 PTTG1 TMEM167B SNU13 ID1 STMN1 SLBP CALML4 TNFRSF6B C1QB GMNN LSM3 SLN FBLN7 BBIP1 ASS1 TMSB4X NPY TMEM278 ID2 CD99 GYPC COA5 SPTSSA PIN4 CENATAC GADD45G CRYAB SDHAF2 TAC1 ACTA1 PLPP5 ITGB2 LCAT CD63 S100A11 POLR2I HS3ST2 IFITM1 HTRA1 NSMCE1 OTOS PGRMC2 GNG13 UCHL1 ARF6 PTRH2 LUZP2 HSPB9 CALB2 TTR GSTZ1 CKLF TXNDC17 CDK1 COL6A1 COA6 NFYB PSMG4 FST TMEM17 MRPL54 MRPL10 MRPL30 CYP24A1 BPIFB2 MT-ND4L FAM89A ARHGDIB TYW3 ASPN NPM3 KRT7 IFI6 CTSK SPI1 IER3IP1 SMIM11 TMA16 FGB LRRC20 OLFML3 FXYD2 LSM10 KCTD14 MRPL27 SULT1E1 HSBP1L1 MT3 LGALS1 CTSS RARRES1 GJB6 SOD3 PPP1R1C DYDC1 CDCA3 DYNLL2 EMG1 TMEM126A GADD45A SPC25 SDC4 LUM PCBD2 SMIM8 NR2C2AP ABRACL PDSS2 ALG14 COLEC12 PENK RBP5 CCND1 CDKN3 CSTA ALDOB ATOH1 NDRG1 KNSTRN TIMP3 PHGDH ACOT13 TNNC1 POSTN TIMM13 NMU CCK MGP DNASE1 PBDC1 MRPS10 GPR143 CENPV NECAB1 KRT23 PKIA IFI30 RFC2 RAP1A PPDPF CLEC17A CKS2 FGFBP1 ZFAND2A PKIB PCP4 CDKN1A GJB1 ANXA1 BTNL2 MRPL21 CKS1B MIX23 MED31 ADAM19 LSMEM1 ZNF593 MIF TNNC2 MALL CCN4 KDELR3 GDPD1 TRAPPC3L MRPL50 KRT20 DYNLRB2 MAP1LC3C ACP5 TSTD3P CSTB TMEM41A RIDA S100Z CPM FKBP11 GCHFR DRC8 CCN2 MYL6 COL1A2 CD9 KXD1 LAPTM5 MZT1 STC2 FOXD3 KRT19 RSPH1 BATF3 NDUFS7 SVIP IFITM3 UBE2C NCF1 CTSV NDE1 S100A6 CAMK4 UPK1B H2AJ PMP22 NREP TAGLN3 MDK PBK TMEM14C MGST1 GLUL VTN CUTA PIERCE1 PEF1 COQ3 AGR2 CA9 CRISP2 OCM TUBB6 CXCL14 MMP2 UQCC5 TEF MMP9 PTRHD1 STYXL1 AGR3 IFIT5 NPC2 CA2 APOA1 MAFB CEP41 MSTN ACYP1 HTATIP2 HMGB2 TECTB NOP16 TMEM243 HES6 ADAT2 AKR1D1 VIP IL2RG DCN NIP7 F3 POLR2D RSPO3 CALB1 HBEGF DBNDD2 VIM GNA11 HAUS1 SPP1 IFT25 GNG5 DTYMK MGST3 RPS27L HEMK2 PINLYP PTPMT1 CFAP144 APOH PLEK2 GSTO1 ETNK2 CNIH4
Column: mmc5.xlsx-Sheet_1-gene
Caption: pseudotime were extracted and classified into six time-series clusters (Figures 5D–5I and S5 and **Table S4**)  Table S4. Dataset of 500 differentially expressed genes along a pseudotime trajectory by fitting a random forest regression model related to Figures 5 and S5

Genes (1690): BUD23 HS3ST2 MYO7A ARL4A EIF3J PGM1 LHFPL5 DECR1 GCNT1 ZNF207 PPP2R5A CALB1 PIGC USP8 TMEM126A IPO5 TMEM218 ASPM YIPF1 DSG2 PLXNB2 ARL5B TOP1 FGFR3 CDK5RAP2 TDRD3 ECH1 ENY2 CXCL14 SMAP1 FLRT3 NEURL1 TMC2 NBEA MAPRE1 ABHD17B ESRP2 GATA2 GNB4 SRP9 KLHL40 SLC68A1 NSD3 HSPD1 XRCC4 ACVR1 RBIS RPS29 SLC34A2 LZTS3 RPL22L1 RANBP1 IRF6 AAAS FAM89A CHMP2B RFC4 EIF2D H2AJ PIK3R1 HMGN5 PLIN2 TXNRD3 ELOC CDH3 USE1 TXNDC17 TSPAN6 NSA2 TNNC2 AP5Z1 EXOSC1 SEC11A OTOF DHX15 ANKRD12 ERN1 AMPD3 OAZ2 KLF13 PDK4 RPS3 PFDN1 SAR1B TMPRSS3 STXBP3 BIN1 HBEGF ITGB1 ATP5MG FUT9 BET1L SURF6 ARL9 TSPAN7 ATP1A1 GGH GATC SLC35A5 STMN1 BCLAF1 MLLT3 ELOVL6 FAM234A PCBD2 SBDS MPHOSPH6 RPL22 MGST3 PRKG1 SFRP2 CAPZA2 SMARCB1 CCDC88A UGP2 RBPMS EBF3 FH POLR2F GNG2 EHBP1 OTOA TMEM131 DSN1 NDUFB6 RPL30 PPP6C LRP11 PGF DDRGK1 NDUFB10 PTPN3 UBE2D3 CCDC85C MRPL21 GNAI1 SOS2 GMCL1 NOL10 HIPK1 MRPS10 CCNDBP1 NEIL1 PRDM11 TMPO RASEF CDKN2C MBNL3 ZNF236 SIRT6 CALM1 GNG5 SNAPIN PREX1 DENR PLEK2 TLNRD1 CIRBP KRR1 HNRNPH2 NEBL CENPF CFAP97 FEM1C CDH1 CORO2B CKS1B SFXN1 PCNX1 PLOD2 PCDHGC3 OSBPL1A DAPK1 ANP32B AAK1 MARCKSL1 PTPN9 GRB10 ARID4B B3GNT2 SWAP70 F2RL1 LDHA RCAN2 SYT12 DCK VEGFA MSL3 CTTNBP2 SLC16A9 P2RX4 TIMM22 AURKAIP1 SRPK1 TECTB SLX4IP PON2 NUDCD1 NXN NDUFA8 MRPS26 EIF2B3 TM2D2 FGFBP1 IRF2 CHP1 CCND3 ATP8A2 USH2A FGD6 HES6 THOP1 ERRFI1 DNAJC5B CALM2 GHITM ITGA8 HARS1 BORCS8 ADAM10 FSTL4 DAD1 FAM110C CDH23 DIP2B NCK2 DENND3 MARK1 VOPP1 HIKESHI FCHO2 NME7 ZFAND1 ANK3 CKS2 CETN3 EIF2S2 ADAMTS1 MAEA PUDP LZTR1 DNAJC12 SLC25A1 ADPRHL1 SLC2A1 SSNA1 ODC1 IQCE RAB11FIP1 CSNK1G1 SPTLC1 SKIC8 PEBP1 STAM2 NDRG1 HRAS SPC25 SMIM12 KLHDC7A ANAPC10 AFAP1L2 ANXA5 DNAJA3 CXADR AP3B1 PTBP1 TMC1 BUB1B STK38L TNNC1 MTMR6 USP24 PTGES3L NRARP NFIB KLHDC4 ESD CCDC107 DIO2 UTP11 NMRAL1 KATNBL1 APBA1 ELFN1 TJP1 TBC1D9 ELOVL1 TMEM9B MRPS18A MED6 R3HDM1 HSPB8 CKLF ERLIN2 BCL10 VPS11 GALNT4 SLC30A7 GBE1 TUT7 LINGO3 SCUBE1 SLC35B1 FAM13B CBLN2 RAB14 YWHAH POLE3 OIP5 HES5 LSM6 TSPAN13 RRBP1 GPI TTC7A MUC13 RRAGA AP5M1 RAB3GAP1 SIL1 PSMA2 ATRN AMD1 SNAP91 UBE2C FADS2 CRACD ARF6 DNER AFAP1 EFEMP1 EAPP EHMT1 PTPMT1 URI1 TENT5C BCL2L15 PPM1K VWA1 PSMC5 TMEM229B MYL12B PABPC1 MALT1 ACAA1 CISH GPX1 WDR45B PTPN4 MCF2 TPK1 ATP5MC3 CREM GPR149 TMEM100 OTOGL RBBP8 CALML4 NEK6 RAB3IP MRPS5 LYPLA2 DAZAP1 BMAL1 AHCY SNX11 STON1 DNAJC24 DND1 PSMC6 CHGA MTHFD1L SPICE1 PRDX4 MAPK8 TMED10 TRDMT1 SPOCK1 ZFAND2A CCT8 TMED2 SOD2 TESC JPH1 PRPF38A CDC50A ANTXR2 CA5A SMARCA2 NTM SNCAIP EIF2A RALBP1 PRPF39 CCDC186 OSBP2 RAN CHORDC1 UNC119B DUSP1 FTH1 LPGAT1 SMIM11 CTNNA2 RAB5B IDI1 PUM3 MRPS28 ZYX PPP1R14D ARK2C MBTPS1 STC1 GEMIN6 RPA2 RAB15 RAI14 TP53BP2 TGIF2 PPP1R1C IMPA1 CD151 SNCB STXBP6 ACBD7 SNRPC OGFR DLGAP5 COMMD8 BORCS6 GLRX2 TUBD1 LY75 OGA ASXL3 IFITM3 NSD1 SUCLG1 SDHAF3 BAG3 PPP1R12A SNX27 BAZ1B NUP107 BARHL1 STC2 SF3B5 PTPA ADSL CERKL NDUFA7 PHLDA2 SIVA1 HEY1 LIMCH1 ACOT7 EIF2B1 ESPN SEMA5B PRKX C15orf61 TIMM8A FOCAD TADA1 NAA30 RPL38 RASSF3 COPS7A HS6ST1 PIK3IP1 ACTR1A STARD4 SEL1L MAP2K1 TNFRSF11B BNIP1 SEMA6D ISCA2 ZC3H12C WDR70 DHCR7 WDCP NCKAP1 LAMTOR3 CERS4 BMP7 PTP4A2 NKX2-2 ISCA1 TMEM51 PIK3R3 L3MBTL2 MYO1E G3BP2 MICOS13 AHSA1 FUT8 NANS PIAS2 CAND1 TFAM FKBP9 SNRPF EML5 ITGB5 HPS3 HSP90AA1 IGFBP7 TXNL1 COA5 TMEM278 SLC7A14 SRSF5 HAUS6 IFI30 CPN1 LAMC1 KDM5A VDAC3 SELENOK PARP4 SEPHS1 UST MED4 BOD1L1 CABLES2 DHRS7B EMC6 DYNC1I2 CLDN1 TFDP2 DUSP16 DCDC2 VGLL4 MKKS PANK3 SLC17A8 PXYLP1 RILPL1 KPNA3 MRPL40 INSIG1 IFI27L2 PLPPR1 PITPNM3 EIF3H USP51 TUBB4B RALA SH3BGRL2 TNFAIP8 SLC39A6 SYT14 HMGN4 IFT43 CISD2 CCDC57 TRAM2 KLF4 MSI2 CALD1 ARMC1 NECTIN3 RSL24D1 PAK1 KCNQ2 LYSMD2 UFM1 SET ROCK1 MAP2 MYO5C RANBP9 FOXP1 KIF21A SESN1 COMMD7 PRKD1 EPCAM TJAP1 HMOX2 RELL1 IARS1 ESYT2 NVL SSR2 ACSF2 BTG2 RUFY3 RDH12 GPX2 ZNHIT6 SHTN1 TENM4 HHATL DUSP6 SLC6A2 PENK CLPX DDX31 NDUFV3 IPO8 CHST10 COX19 WNK1 AP3D1 ERP29 CRABP1 HSBP1L1 PSD3 PTMS BRINP1 VIM NAP1L1 NRG4 PLCXD3 RIPOR2 BIRC5 MRPL53 GRPEL1 LDAF1 AHI1 CHGB RHOU P4HB MIF RTN1 GLTP TYRO3 TOB2 GNB5 CCDC177 NEK4 DNM1L SPECC1L MVB12A LSAMP BPIFB2 ALDH1L2 SSU72 DNAJA1 TNS3 DUSP23 G0S2 ATAD3A CENPW SSX2IP MRPS15 ELAPOR2 ATG2B ODF2L EFHD2 ANTXRL CDKN1C NUSAP1 METTL9 ABHD18 GSN HPGDS UBE2H SH3GLB1 TSPO ZEB1 SPPL3 SGCD MTCL1 ARID2 UBB MYO1F UQCRQ SVIL LAMA2 TMEM183A ANKRD31 CLN6 BBIP1 ERH RBP5 SCFD1 BCAS2 ADGRV1 DYNC1LI2 ADCY7 RASGEF1B RDM1 DKK3 IGSF21 EPB41L2 DNAJB4 UGDH MPC2 SH3YL1 NDUFB7 TPD52 SMDT1 PAFAH1B2 HES4 SLC23A2 DMD TP53I11 SGMS2 CHMP2A PPP1R15B NPTXR GNL3 TANK AGPS GLCCI1 DEK THOC5 UACA HSPA2 MGMT EFR3A CTSV COL9A1 RSL1D1 HSDL2 NSG2 ARL4C CXCR4 ACTR6 ZNF706 TWF2 ATF1 CLDND1 SETX TIMM13 ATP6V0E2 QDPR OBI1 PDRG1 ELAVL4 EIF2AK3 RAD21 TALDO1 NUP50 SLIRP ENPP2 SDHAF1 ACOT8 ZNF326 ADAT2 CLTB SETBP1 SEPTIN11 MFSD1 PPIH RUNX1T1 GON4L SERPINH1 CWC27 TSTD3P FNDC3B RPS10 GOLPH3 ITFG1 PCLO SLC35E3 SMU1 EVL ORMDL1 PRKAR1A NREP CDK19 GADD45G CCND1 VPS4A FBXO32 NFASC MANEA CACNA2D2 COL1A1 UBE2I SLC22A5 SLC25A29 POLR2E VSNL1 RBM24 POLR1F SLC1A4 IFT46 DBI PPFIA1 LOXL1 SATB1 PPP1CB NAA50 CD99 DEGS1 VAMP3 FAM168A SLC16A6 EEF1A2 P2RY2 EDC3 TMEM35A CHCHD6 STARD5 RAB1B DPYSL2 APBB1 TUBA3E CAPRIN2 NTMT1 SCUBE2 FXYD2 PPP2CA CENPE ADH5 CSRP2 API5 ASF1A ARVCF MRPL33 HEPH MRPL54 GSTO1 PRPF8 P4HA1 S100A10 GAREM1 CADM2 RAB2A NDUFAF2 EGFL7 TRIM36 NIPSNAP2 INTS10 CISD1 SLC35B4 CNKSR2 CABP1 ARID4A RGS9 SH3BGRL MAGT1 CWC15 KIFC3 RAD9B ATP13A3 CASP3 RPS26 HEG1 PPP1R2 ENAH DNM1 EDN1 PAX2 GSTA2 PFDN4 RAB6A MINDY4B SYTL3 TMEM41A CACNA1D UQCC5 CHCHD7 PIGK PLEKHG1 MSH3 SRD5A1 PSMD7 AFF4 JAM2 FN3KRP DCBLD1 PHKG1 TPX2 COL2A1 SOWAHB AP2B1 ARPC2 HAUS2 PHC1 SMC2 TMEM14C PLPP3 HIC2 MGRN1 CENPC CHMP7 MSRA COL24A1 KCNA6 LOXHD1 VAPB MORF4L1 SOX7 ATE1 LRRC73 HIBADH PSMG2 KIF20B NEDD4 MYC GFI1 HVCN1 GCLM VIPAS39 ATP1B3 RRP15 SEC62 RCAN1 FERMT2 LFNG CARMIL1 NDUFA6 SPCS1 AK4 RAB2B FAM204A PLD1 KIF2A TNRC18 IFT122 KANSL1L KCNK5 GLO1 HMGB1 ABCA5 ZFAND6 DGKH COX18 LHX3 SPECC1 PARS2 TOMM6 THYN1 DERL1 NDE1 ATP6AP1 POLR2H CSTF2 KCNT2 ID2 CCDC93 STX8 SMC4 SDC1 SMIM14 POLR2I ENTPD5 HIGD2A TMEM87A HMGB2 SDAD1 NOTCH1 COL6A1 MMD2 DNAJC15 NDUFAF8 CEP41 POSTN HTATIP2 ARPP19 RASD1 CDC14A CHKA HOOK1 TPRKB ARHGAP21 XKR6 SEPTIN8 PDE10A DDX1 BCR TRIM71 SLITRK6 OCM SEC61G MAP3K21 RNF19A ZNF593 CAST ZBTB42 MTREX TSHZ2 MRPL30 ENOPH1 AURKA FAM135A NELL2 RSU1 HDDC2 AK1 DYNC1I1 FGF10 PSME4 PGM3 MGST1 ANKFN1 PDIA4 TRA2B DDX18 MRPS34 CEP290 NDUFAF3 KLF9 FLNB SUPT20H NPC2 CRACDL CLCA2 ANLN HACD1 CACNA1E PPP3R1 FAT1 MT-ATP6 NEDD8 SOX5 EBF1 DPY30 WSCD2 XIRP2 SLC25A4 ERICH3 CINP TMEM255B F3 WEE1 COL1A2 LSM5 DCUN1D4 VILL LMNB2 BLMH PES1 RWDD4 OAZ1 ZMPSTE24 SERF2 FRMD1 CD164L2 CCNI FGFR1 ACTR10 SAFB2 TOX2 CIAPIN1 ERBB4 BAALC H2AZ2 TMX3 ODAD2 GALNT9 CEBPG ANXA7 WAPL SERINC3 HAPSTR1 AKIRIN2 CDCP2 TMEM18 KIF11 ACCSL TMCC2 PPP1R13B GRAMD4 ARCN1 ORC4 CYCS PBRM1 PHLDA1 LITAF PHF12 EHF SERPINF2 RRAS2 ATPAF2 COBLL1 NAP1L4 RAB8B TAF7 POLR1D XBP1 HSPE1 TMCO1 COPS3 CIB3 SAR1A UQCR11 QSOX2 C22orf39 COL27A1 MRPL51 TXNRD1 ACYP1 CNOT10 DAAM1 SFXN3 NCOR2 COL4A5 MTCL3 SMARCE1 MTDH MAP10 GNA12 LRIG1 DAW1 HS6ST2 SPCS3 ALS2 AGO3 TEF IWS1 SCG3 TOMM70 CDO1 CDKL1 KRT7 CHMP6 POFUT3 S100Z AP3M2 FKBP7 EXOC5 ERN2 SLC38A2 PPM1L MRPL20 ZBTB44 LSM3 SLC6A6 HOPX PRLR MRPS21 S100A6 CDK1 ZNF608 UBA5 CTNND2 ARHGAP10 GEMIN5 DNAJC3 DHX30 ELF1 PITPNA DLL1 USP1 PSMA1 TENT5A RRP7A ZNF618 CHRNA10 TMOD2 RPL29 AFF1 TMEM131L SUCLA2 ATP6V0B DNAJC10 SDHAF2 ALDH7A1 NIF3L1 MTHFD2 MBTD1 NARS1 EYA1 COMMD5 ATP1B1 CUL3 EIF4G3 PNO1 RSPRY1 FNDC10 VMA21 AKAP13 ABCD3 PTS UBA3 NHSL1 RIOK3 SPPL2A DELE1 GLS EIF4EBP2 MAN2C1 ADI1 MYLIP SNX9 EMB WSB2 FN1 SLITRK4 LCORL EZR ARHGDIB ZCRB1 SLC35F1 CLGN ARPC3 MOK UQCRC1 PHACTR2 SYNJ2BP XKR4 RCOR3 NRG1 COA3 CHM KNOP1 ANKRD66 SOX21 RARS1 MDK ATP5MF EPS15 TUB HDHD3 LRTOMT MCUB ATP6AP2 CAMK2N1 BUB3 UNC50 DUSP4 RSRC2 CD164 IFNGR2 PAPSS1 HTR3A CDH11 IP6K2 CD74 S100A11 SERINC1 MED27 SNF8 NUDT5 NOP56 TMEM167B RPF2 ADAP1 ZDHHC20 LSM8 ILK PDZRN3 MAPK9 CSTB SARNP WDR20 TTYH2 SH2D4B KIF3B SOX9 PTPN21 PSMB4 UCHL3 TLCD4 THOC7 IER3IP1 MRPL19 SMS COX17 BID CEP57 SNW1 APTX PTPRQ NSD2 GNB1 PHF21A TAOK3 TRIM35 VIP PBK ATXN1 ATP5IF1 NAA15 CILK1 HP1BP3 SNX6 ACAD9 DENND4C EGR1 OTUB1 OSER1 FBXO11 VANGL1 PTTG1 KIF4A GOPC HSBP1 PJVK RABGAP1L SDCBP BRSK2 TNFRSF21 BUD13 OPA1 PGM2L1 FKBP4 PEF1 KLF3 IFT25 DNASE1 SEMA7A OTUD1 MYO15A TMPRSS7 ATP23 FNIP2 CUL5 ATP11B LYRM4 NOP58 PRPF40A LPCAT1 ST13 CORO1C POFUT1 RNF146 NHERF2 PELI2 FZD3 GRXCR2 CREB3 QSER1 BRD7 CNDP2 SLC16A3 PUM2 CTNNA1 AP3M1 TPM3 HAUS1 CCPG1 BMF WTAP NUF2 HAGH FSBP NDUFC2 NDUFA2 FYN SLC30A9 MRPS31 KDELR2 KIAA0232 RPS27 COL15A1 LDAH UCHL1 SPOPL EZH1 CBR1 CAP1 CHL1 PFKFB3 PLEKHA7 SPART MED30 RAC1 FOS PGK1 TXLNA SPRY1 MKRN1 FBXO9 GNG13 CLDN3 FAM32A LYAR MRPS12 DNAAF11 HMMR BABAM2 UPF1 TMED7 RPIA GOT1 MAST2 RABEPK SNRPD2 NECAB1 C1QTNF4 ZMAT3 LTV1 ROBO2 ZC3H15 DSCAML1 ARPC4-TTLL3 ZNF639 KLF6 KALRN MPHOSPH10 MYT1 DOCK7 TRRAP LBR UBE2G2 NOL9 AHCTF1 B4GALT4 CFAP43 PER2 RIPK3 PCDH15 AGO1 INSIG2 CBX1 SKI RPS12 THBS1 NPPC DCTN6 MT-CO1 RAD23B TAF15 RIPK4 PIERCE1 DST IFRD1 LRP4 CUL1 HIP1 DDIT4 TGFBR1 UBE2R2 IFNAR1 RNASEK STARD10 TMEM38A OLFM1 ESRRG CDC27 THAP4 TCF12 SELENOS EXTL3 MTFR1 SRP72 DNASE2B ABHD17C MGAT3 LYRM1 GADD45A SIN3A COL18A1 CKB TCF7L2 FEM1A FKBP1B CLDN8 SAT1 KDM3B RHOB MRPL48 MGAT5 MCEE EPHB1 CCNH SDE2 DYNLT3 HMGN1 LAP3 SNX14 DARS1 MDM4 MGAT4A OAT IDH1 PODXL PLBD2 DNAJC19 SDC4 TRAF3 LMBR1 CCN1 SFT2D2 ZPR1 EXOSC9 BTBD6 LGR5 WIPI1 NOL7 ELMOD1 AKT1 TARS1 SHB CDCA3 MRPS9 LCOR STX18 PSMG1 CLPTM1L CSNK1D RPL7L1 EIF3E HSPB9 DPH5 GATA3 CPEB4 ATP6V1E1 ANGPTL4 NDUFAB1 ALYREF NECAB3 CALR XRCC2 RAB39A PITPNB PSMA6 TPMT CWC25 IK ATP8B4 RSF1 SSBP3 DCTN3 NPTN MT-ND4L TMEM43 MCFD2 ALG9 SULT1E1 CNTN1 NDUFB5 HMGB3 SGO1 MYO6 CENPX SERAC1 CNN3 TBC1D12 NELL1 UTP3 LPAR4 FDFT1 MCM6 EML1 FARSB PRC1 AUTS2 KCNB2 WBP11 SPTY2D1 GLOD4 LUC7L CDC42BPA DCTN5 B2M DDIT3 LEO1 SLC25A6 ID1 OSTC PDCD5 ST3GAL6 ATP6V1C2 TM2D3 BNIP3L NF2 UBE2B KIF2C RIMS2 ARG2 STXBP5 PDCD11 ITGA6 MYL6 NCOA4 HES1 DKC1 RPS27L MIEN1 SAP30 RAVER2 AGPAT3 MTPN SLU7 NUS1 SNRNP27 TMSB4X PCMT1 STXBP5L TMEM254 MRPS16 CCDC34 VPS50 MRPL24 TMED5 H4C2 ATF6 EMC7 MOCS3 C1D PPP1R21 TBK1 YBX1 SYNRG PCDH17 COL5A1 LRRN1 MIMS2 SART3 MAP4K3 RAI2 OSBPL8 ADAM23 MLXIP SLC12A2 RBX1 NMRK2 SEM1 NUP62 BASP1 PRPSAP2 PCDH9 TMBIM4 AHNAK2 MYRIP RNF11 BBS2 POLR2L C1QBP MIX23 GRIA2 LRPAP1 DCUN1D2 HEXIM1 DOHH SORBS1 CDC5L NCALD PMPCB STT3A PLXNA1 CAT TPT1 MAPKAPK2 EI24 FSCN2 CYP2D6 DPM1 CBLN4 MMD DUSP5 NRXN3 SLC25A16 CKAP2 LRRC57 CTDSPL SEC61A1 KREMEN1 HSF2 COQ9 ID4 MED31 ALPK3 PTGR2 RPL21 TGFB2 CPT1A PGAP1 B3GAT2 DNAJA2 TTC1 TMEM258 MYO3A TMEM138 GNA13 PLK2 NIFK RABL6 EPHB2 TSPAN18 CASP8AP2 GAR1 TMEM11 PRSS35 AIMP1 AVPI1 PLSCR5 MRPL50 AP3S2 TMOD3 UQCR10 E2F6 SNRPE DPAGT1 TMEM185A CDC73 PRKCI GPC4 PPDPF ITPRID2 PAPLN
Column: mmc3.xlsx-5vs8-gene
Caption: several SC marker genes (CSRP2, TECTB, FGFR3, LCAT, GSTT1L, and AGR3) (Figure 3A and **Table S2**)  Table S2. Dataset for differentially expressed genes between SC-cluster 5 and 8, between SC-cluster 8 and 3, between SC-cluster 8 and 2 and between SC-cluster 2 and 3, related to Figure 3

Paper: PMC9932131 (part 2 of 3)
